Paper: PMC12181285
Gene lists read by software from the paper's tables and supplementary files (Rummagene). Names were converted to human gene symbols, whatever the organism studied; row order is not kept.

Column: 41598_2025_4162_MOESM1_ESM.pdf-80-Target
Genes (10): AR CCND1 EGFR ESR1 GSK3B MMP9 MTOR PARP1 PPARG PTGS2
